Paper: PMC4721113
Source: Rummagene, which extracts columns of genes from supplementary tables. Genes are given as human symbols even where the study used another organism, and not in the table's order.

Column: 12885_2016_2059_MOESM2_ESM.docx-0-STable_2_Selected_mRNA_expression_data_from_Affymetrix_U219_microarray_analysis
Genes (5): HMBS, CBX1, GAPDH, CBX3, CBX5
